Paper: PMC10749706
Source: Rummagene, which extracts columns of genes from supplementary tables. Genes are given as human symbols even where the study used another organism, and not in the table's order.

Column: ct9-14-e00635.nxml--Gene
Caption: Differential gene expression between responders (n = **2**)  Top 10 differentially expressed genes between nonresponders and respondersF3CXCL1FAM20ARAPH1CCL2CXCL3CXCL2PF4V1ID1HP
Genes (10): HP CXCL3 F3 CXCL1 ID1 FAM20A CCL2 RAPH1 CXCL2 PF4V1
